Gene lists read by software from the paper's tables and supplementary files (Rummagene). Names were converted to human gene symbols, whatever the organism studied; row order is not kept.

Genes (194): ABHD10, ACP1, ADGRD1, ADPRHL1, AKAP13, AMH, ANKRD10, APBA2, ARGLU1, ARHGEF7, ATIC, AXL, BAMBI, BIRC2, BIVM, BMAL2, C2, CAV1, CBLN2, CCKAR, CCN5, CCNE2, CD27, CD3D, CD3E, CD8A, CD8B, CDK4, CGREF1, CHAMP1, CHODL, CHRNA1, CIMIP2B, CLSTN3, COL13A1, COL23A1, CORO1A, CPB1, CPE, CRYGS, CTSW, CUL4A, CXCL12, CXCL8, CXCR3, CYFIP2, DCUN1D2, DCUN1D5, DDIT4L, DKK1, DNAJC3, DNPEP, EBPL, EEF1AKMT3, EEF1B2, EFHD1, EPHA6, EPS8, FARP1, FARP2, FKBP11, FMOD, FOSL1, FOXM1, FRS3, GABRA3, GADD45A, GAL, GALNT14, GIGYF2, GLB1L2, GLYATL2, GNB5, GPR183, GPR3, GPRC5A, GZMH, H2BC17, HCRT, HDLBP, IL6, INS-IGF2, IPO5, ISCU, ISM1, ITGAL, JUN, KAZALD1, KLF15, KLHL38, KRT14, LAMP1, LARS1, LCE3A, LHX2, LOXL4, LPAR3, LRIG1, LXN, LYNX1, MAF, MAGEA9B, MAP3K8, MCF2L, MEPE, METTL1, MINPP1, MYORG, MZB1, NACAD, NARS1, NCOR2, NDUFA10, NEFM, NIBAN1, NKG7, NPM1, NPTX1, NSD2, NTAQ1, OPN3, OS9, PARD6G, PARVG, PCDHGA4, PDCD1, PDCD4, PDGFD, PHF19, PHOSPHO1, PIM1, PLA2G5, POGLUT1, PRB2, PROSER2, PRR4, PRSS21, PTPRCAP, PTPRZ1, RAB27A, RACK1, RASA3, RHBDL2, RNF32, RSAD2, RUNX1, S100A16, SAA1, SAA2, SERPINH1, SFTPB, SFTPC, SIRPG, SLC13A5, SLC14A1, SLC2A3, SLC8A3, SLC9D1, SNAPC3, SNORC, SOST, SP6, SPIN4, SPOCD1, SQLE, STAC3, STK24, STXBP5, SYCE1, SYNJ2, SYT8, TATDN1, TCF19, TEX30, TFDP1, TLN2, TMEM192, TMPRSS13, TPP2, TRPV2, TSFM, TTLL7, TUBGCP3, TWNK, TYW2, UMPS, USP1, WDR12, WEE1, WIF1, XG, ZC3H12A, ZCCHC7, ZNF683
Column: Table_1.xlsx-Sheet1-Unnamed_0
Caption: 245 downregulated DEGs in chemoresistant patients compared with chemosensitive patients (Figure 2, list in **Table S1**)  Click here for additional data file

Genes (61): ADAM15, ANGPT2, ANGPTL2, ANXA1, APOE, APP, BMP2, CCL3, CCL3L1, CCL4, CCN1, CD34, COL18A1, COL1A1, COL1A2, COL4A1, COL4A2, COL5A1, COL5A2, CSF1, DLL1, DLL4, EDIL3, EFEMP2, EFNB2, FBN1, FN1, HBEGF, HSPG2, IBSP, ICAM1, IL18, ITGB3BP, JAG1, JAG2, LAMA4, LAMA5, LAMB1, LAMC1, LTB, MDK, MMP2, NID1, NID2, OSM, PDGFB, PDGFD, PGF, PLAU, PODXL, PTGS2, PTN, SPP1, TGFB1, TGM2, TIMP3, TNFSF10, VCAN, VEGFA, VEGFC, VWF
Column: Table_3.xlsx-os4_lr-ligand
Caption: and stromal clusters in OS4 and OS6 were identified (Figures 6C, D, listed in **Table S3**)  Click here for additional data file

Genes (54): ACVRL1, AQP1, BCAM, C5AR1, CAV1, CCR1, CD109, CD36, CD40, CD48, CD79A, CD82, CD9, CD93, COL13A1, CSF1R, CXCR4, DDR2, DYSF, ENG, EPHB4, FLT1, FLT4, FPR1, FPR3, IL2RG, ITGA1, ITGA2, ITGA5, ITGA6, ITGAV, ITGAX, ITGB3, KDR, LDLR, LIFR, MRC2, NOTCH4, NT5E, PDGFRA, PECAM1, PLAUR, PTPRB, PTPRZ1, RHBDL2, ROBO4, S1PR1, SDC1, SDC2, SELL, SORL1, TEK, TIE1, TNFRSF11B
Column: Table_3.xlsx-os4_lr-receptor
Caption: and stromal clusters in OS4 and OS6 were identified (Figures 6C, D, listed in **Table S3**)  Click here for additional data file

Genes (52): ADAM12, ADAM15, ANGPT1, APP, BMP2, C1QA, CCL5, CCN1, CCN2, CD14, CD34, CFH, COL18A1, COL1A1, COL1A2, COL3A1, COL4A1, COL4A2, COL6A1, CXCL12, CXCL13, EFNA1, FBN1, FGF7, FN1, HSPG2, ICAM1, IGFBP4, IL18, IL1B, JAG2, LAMA4, LAMB1, LPL, LTB, MDK, MMP2, NCAM1, PODXL, PTGS2, PTN, SLIT2, TFPI, TGM2, THBS1, THBS2, TNC, TNFSF10, TNFSF13B, VCAM1, VCAN, VWF
Column: Table_3.xlsx-os6_lr-ligand
Caption: and stromal clusters in OS4 and OS6 were identified (Figures 6C, D, listed in **Table S3**)  Click here for additional data file

Genes (40): C5AR1, CAV1, CD36, CD40, CD48, CD74, CD79A, CD93, CXCR3, CXCR4, DDR2, ENG, EPHA2, FGFR1, FGFR3, FZD8, GPC1, GPC4, IL1R1, IL2RG, ITGA4, ITGA5, ITGA6, ITGAX, ITGB7, KDR, NOTCH4, PLAUR, PTPRB, PTPRZ1, ROBO2, ROBO4, SDC1, SDC2, SDC4, SELL, TEK, TIE1, TNFRSF11B, TNFRSF17
Column: Table_3.xlsx-os6_lr-receptor
Caption: and stromal clusters in OS4 and OS6 were identified (Figures 6C, D, listed in **Table S3**)  Click here for additional data file

Genes (9): ACP1, ADAMTS2, CGREF1, CTSF, ENPP2, JTB, NPM1, PARD6G, SPAG16
Column: fonc-12-893282.nxml--Gene_name
Caption: osteosarcoma. Then, we selected 10 chemoresistant risk-related genes based on LASSO algorithms (Figures 7A, **Table 5**)  Chemoresistant risk-related genes based on the LASSO algorithmADAMTS2SPAG16CGREF1JTBENPP2ACP1NPM1CTSFMPP6PARD6G

Paper: PMC9159767
